Paper: PMC10832218
Source: Rummagene, which extracts columns of genes from supplementary tables. Genes are given as human symbols even where the study used another organism, and not in the table's order.

Column: 13059_2024_3175_MOESM3_ESM.xlsx-TableS2a-Unnamed_23
Genes (633): KIF18B, MSH3, ZFR2, LYPLA1, RCN3, PSMB10, HOXC6, B3GNT9, SCAF11, CIMIP2C, SMARCC2, ESR2, ETFBKMT, LRBA, FAM86B1, ZNF263, ZNF687, FIZ1, TNFRSF18, GINS4, DDX6, SYCP2L, TDG, KPNA4, TEAD2, NUP133, MSL3B, RPLP0, NUF2, MAMSTR, PDCD10, PDE8A, ZNF573, H2AZ1, CRIP1, IGF2BP3, MYCBPAP, WNT6, MGAT1, BCOR, PPP1R2B, MGST2, RFX1, ETFB, USF1, SCD, IGBP1, IFT140, EXO1, DNA2, SSC5D, FAM111A, ABTB3, TCF19, KNTC1, CD46, KRT77, VDAC2, CUX1, TPX2, TXNRD1, CHCT1, MAP2K2, RGL2, CFAP58, MATN4, MORF4L2, ZFPM2, POM121C, KAZALD1, GFPT2, CTAG2, MAPK8IP3, F12, RUNDC3A, DHFR, KPNB1, RGPD2, CLNS1A, NCR3LG1, BBS12, HS3ST3A1, ANKHD1, ZMYM3, PCDHA7, CFAP70, FER, VWDE, ARHGAP11B, NBPF11, MPC2, KCNK4, CACNB3, SLC26A5, POTED, DDAH1, SPAG7, ITPR3, LTBP4, HNRNPK, KIFC3, CEP72, ITPKB, POM121, MICOS10, CSTF3, ZFHX2, MAP1LC3B2, HCN2, ROM1, RNF139, RRM2, IL12A, STMN1, STARD10, SPAG4, ANP32A, ZNF878, WASHC1, C14orf39, IQUB, ICA1L, RAD1, PCDHA10, HSD17B1, DTL, ANO10, H2BC5, CNPY4, ZSCAN1, EML3, KIF1A, ZNF746, PPP1R12A, ARHGAP30, GUCY1B1, CHD2, ZP3, ZNF28, PRDM10, AJM1, TRIM52, TENM4, KAT6B, RGS5, TMEM132B, XRCC3, MIGA1, TARDBP, CENPVL1, ATP6V1D, FBXO46, RUMY2, RRN3, TAF8, EXOSC4, GAL3ST1, NFKBID, BOLA2B, TP53TG3C, PRSS41, CCNG1, POLQ, VPS9D1, NAPSA, CCDC57, PNRC1, NFE2L1, AP3D1, HEYL, EPHA6, DKKL1, ZNF648, LEKR1, GTF2H2C_2, POTEM, RUMY4, DHRS11, CCDC116, MBLAC1, ARPC1A, STK40, MEIOB, DHRS4L2, TTC34, CLHC1, ZSCAN2, RNF4, DDX41, DEPDC4, SERHL2, PCDHA5, PARS2, PSMC3IP, PTH2R, TMEM18, CANX, DDX11, SDE2, ACAT2, SULT2B1, SLC27A5, TTF2, PLSCR2, CDC50A, ZSCAN20, ZNF77, SPATA4, POLE2, LMNA, FAM120A, RFESD, XRCC2, PRKCSH, PRICKLE3, AMDHD2, ITCH, RGPD3, M6PR, NRXN2, HDGFL1, HFM1, AIRIM, ZFHX4, RCOR3, CYP4F11, DZIP1, PPP2R5D, USP2, MRM1, PTPN14, UNC5CL, SHCBP1, ACTR3, CAMTA1, MLLT10, VIPR2, PGP, NIPBL, NEK5, KIF14, DYNLRB2, ETF1, MRGPRG, ANKRD18B, SAMD13, SNRPD2, VPS52, MAP3K12, ZBTB26, PUS1, PDXK, TPTE, UBAP1L, SGMS1, WDR5, SERPINI1, PAGE4, MAGEA9B, SIRT5, XKR5, SULT1A4, TMEM74, REEP6, CLDND2, RAB26, GTSE1, TMEM35A, NSD3, CNTNAP3B, VSNL1, ITGB4, RAVER1, DEUP1, PPP1R26, IRF6, CHCHD1, ARHGEF5, SSC4D, AK5, KLK9, TFR2, NOS3, PCDHA2, CATSPERZ, CTCFL, RAD54B, PISD, UNC45A, DNAH2, SLC9B1, TSKS, CDC45, PHAF1, HNRNPH1, MTF2, NAIF1, RPL26L1, PTDSS2, QPCTL, SDF2L1, C11orf52, ZKSCAN5, CR1L, LANCL3, DCDC2, CDCA8, TDRD5, KLC3, CT55, FCGR1A, LETM2, CELF5, RFX3, ADAMTS13, PANK2, PRR23B, FKBP8, STAU2, SOX17, MYO1F, UFD1, FBXL15, SND1, RINT1, PCDHA11, RBM4, C1orf94, TASOR2, ADSS1, ZNF260, MAGEA9, CENPN, CENPVL2, RBM15, PXT1, DCAF6, ICAM3, AUNIP, BLM, KIAA1586, TP53TG3, AMZ2, TNS2, CLPSL2, ZNF329, TBC1D31, PHPT1, USP11, ZFP69, VASP, VSIG10L, NDOR1, MAT2A, PRSS21, ZNF695, ZNF181, TEDC1, LUC7L2, PCDHA3, XCR1, CCDC169-SOHLH2, CDC20, GSK3B, ANKRD11, IQGAP3, SLC25A25, TAF1, RNFT2, DDX3X, ZNF540, ANKRD30A, CARD19, ZNF19, BRIX1, TRAF7, CLK3, PLCD1, DNAAF3, RREB1, SLX1B, PEX11G, LRRC36, PLP2, PCDHA9, ARHGAP31, PNRC2, MACO1, TMA7, CEMP1, SAGE1, WRNIP1, DCTN4, JAM3, CELSR3, FSIP1, SAP130, ELL, CCDC42, CTAG1A, ORC1, ZNF608, TECR, EML6, KCNJ9, MICOS10-NBL1, CCDC51, ZNF202, TP53TG3B, CRACD, ERMAP, NEIL3, TLE6, LEFTY2, H4C14, ABCA13, RSRP1, KDM2B, CLCN3, GNB1, ANKHD1-EIF4EBP3, PCDHAC1, RBM8A, STARD13, CDK18, RGPD1, TRAF3IP3, LMO4, PROCA1, EIF4E, FGF9, SH3BP5L, TPM3, MAGEA8, INTS7, BOLA2, NOL7, SYNGR1, PPCDC, PCDHA4, HOXC5, CAMTA2, PAGE1, DLX2, RMI1, PCDHA6, ARL1, MEF2B, PNPO, TMEM208, ZNF622, ART5, PCDHA8, ING2, CCDC150, ZNF286A, ZNF574, FMNL2, SPAG5, TOMM40, HROB, CHRNB2, ZNF524, ARSG, CACTIN, TAPBP, PPT2, PSD, EIF3L, OTOP2, PPP1R14B, ZNF670, CSMD1, TCAF2, MYO3B, ESPN, PCDHA1, SYTL3, ODAD1, NOL4L, RCCD1, CNOT2, ITPRIPL1, GTF2H2C, C12orf56, ULBP1, CMC2, TICRR, PRPF38A, H2BC18, KCTD19, GOLGA4, P2RX6, CNN3, FAM114A2, C1orf74, ATP7A, ZBTB20, ESYT2, FSD1L, CCHCR1, ONECUT3, KLHL24, ASB10, BLOC1S3, CTAG1B, HSD17B7, EIF1, NUDT17, SLX1A, BORCS8-MEF2B, M1AP, CREM, DHRS4, ZNF747, E2F8, SPAG16, MCM10, ATP8B3, EHD1, CENPE, ESPL1, SLC25A38, HNRNPUL1, MRPS27, ZFYVE21, MTRF1L, RCOR1, ING1, MYO3A, OLA1, ALDOA, PRRC2A, RGPD4, REDIC1, PCDHA12, SCOC, FAM86B2, ZNF688, CADM2, RETSAT, PRAME, EPN3, PGAM4, CCDC169, RPIA, ARK2N, HPCAL1, TRAPPC6A, SOHLH2, SCYL2, MAGEB1, RBPJ, KLF10, SOX30, KLK10, ACTL8, TAF7, ARID3B, DNAH1, ZNF143, ZNF48, PCOLCE, ARHGEF39, CDC25A, SLC2A1, AFF1, RBM14-RBM4, ARF4, KLK8, JARID2, PCSK4, STIL, PTPRN, PRKACA, COPS7A, CCDC63, CEP57, FAM9B, EFCC1, SETD5, KDM4A, SPINK2, RETREG3, PTPRN2, NOMO1, RUMY1, ITGA2B, MEA1, BPGM, CRCP, KCNIP4, SKA1, DENND4A, TTK, C4orf36, THTPA, ISYNA1, RPS6, BRD4, MAK, ZNF691, PCDHA13, H4C15, AXL, NAP1L1, PRRT1, USH1G, CFAP20DC, CENPH, HOXC4, ZNF225, SLC2A9, CENPI, USP22, OGFOD2, KLHDC3, FAM76B, COP1, VPS26C, SLC16A3, EIF2S1, ATP5F1B, SREBF2, TAGLN2, RAB40C, ZFYVE28, MRPS16, SLC25A28, MFAP3, EEF1A1, SMUG1, EGLN2

Column: 13059_2024_3175_MOESM3_ESM.xlsx-S2b_Promoter-Unnamed_23
Genes (488): FIZ1, KCNK4, SAGE1, DDAH1, ULBP1, ERMAP, TXNRD1, PPCDC, AXL, DTL, RRN3, KIF18B, PSMC3IP, RSRP1, FAM9B, RPS6, AUNIP, TP53TG3C, ARID3B, ZSCAN2, USH1G, STARD10, MRPS16, KPNA4, PCDHA8, PRRT1, SAP130, DDX3X, PCDHA2, ZNF670, CCNG1, KLK8, ETFB, CREM, VASP, CD46, PCDHAC1, RPLP0, NIPBL, ARHGAP30, ITPRIPL1, ACTR3, NOMO1, ZNF524, CNPY4, ALDOA, TMEM208, IL12A, PRKACA, PCDHA1, PTPRN, CNN3, MCM10, AIRIM, HSD17B7, SOX30, ZNF691, BLOC1S3, BBS12, HOXC4, SDF2L1, TPM3, SCOC, ZNF77, PCDHA6, ZNF573, RBM8A, POLQ, RGPD4, ING1, STMN1, TMEM18, POTED, CEP57, GSK3B, PPP1R2B, GTF2H2C_2, CDCA8, SOX17, CCDC42, RMI1, KPNB1, CEP72, CARD19, NSD3, KAZALD1, PPP1R12A, MEA1, PPT2, CCHCR1, PPP1R26, COPS7A, KDM4A, ZNF687, IRF6, PRRC2A, LYPLA1, HOXC6, DDX11, CLCN3, SLC25A25, QPCTL, ARHGEF39, NCR3LG1, RBPJ, FER, PNRC1, MICOS10-NBL1, RAD1, PCDHA5, CTAG1B, MAGEA8, STK40, SPINK2, MEF2B, EIF1, AJM1, REDIC1, CT55, BLM, FBXL15, CLPSL2, TRAF3IP3, TMEM35A, LUC7L2, CTCFL, GNB1, DDX6, RGPD3, LANCL3, MTRF1L, EXOSC4, ZBTB26, ZBTB20, PCDHA3, SLX1A, ART5, KLK9, MGAT1, MACO1, FGF9, LEKR1, TEAD2, HDGFL1, ADSS1, NFE2L1, PISD, SPAG7, EGLN2, ACAT2, OGFOD2, EML6, FAM111A, RBM4, KIFC3, PRR23B, H2AZ1, INTS7, PRSS21, PRSS41, ZFYVE28, CLK3, IGF2BP3, PCDHA9, TTF2, TBC1D31, DHFR, CCDC116, TDRD5, UFD1, CANX, ACTL8, EEF1A1, CR1L, RUMY2, CTAG2, NEIL3, TRAPPC6A, IQUB, RCCD1, PAGE1, CENPVL1, SCYL2, SCD, TPX2, DEPDC4, SND1, BPGM, RFX1, TICRR, ESR2, PTH2R, ZFYVE21, XKR5, ZNF688, TAF8, MSH3, ZNF260, PDE8A, LEFTY2, EIF4E, CFAP20DC, ATP8B3, LETM2, SLC9B1, GTSE1, CATSPERZ, RAB40C, USP22, ZFP69, MAGEA9B, RINT1, NFKBID, SLC25A38, RFX3, TLE6, CTAG1A, SH3BP5L, MEIOB, SGMS1, PRAME, KIAA1586, HNRNPK, STIL, MSL3B, HS3ST3A1, ZNF747, CDC20, C1orf74, HFM1, DEUP1, MYCBPAP, SETD5, ZSCAN20, ETF1, CAMTA1, CAMTA2, ANKRD11, ARK2N, ZFPM2, USF1, TARDBP, JARID2, SCAF11, ATP7A, USP11, MICOS10, XRCC2, HROB, USP2, BOLA2, LRBA, FAM76B, PSD, ICAM3, MTF2, ZKSCAN5, ABTB3, SPAG5, ARHGAP11B, IFT140, ARL1, KLC3, DHRS11, REEP6, SKA1, CFAP70, TAPBP, ZNF225, PGAM4, CCDC63, CHCT1, CSTF3, KLF10, DNA2, MLLT10, COP1, NUP133, PGP, RPIA, CEMP1, RGS5, SMUG1, SAMD13, RETREG3, ING2, CENPVL2, TEDC1, MORF4L2, PUS1, KLHDC3, OTOP2, CCDC169-SOHLH2, ZFHX4, PCDHA13, M6PR, ARF4, PLCD1, XRCC3, DLX2, TPTE, POLE2, CIMIP2C, CDC50A, TP53TG3, VWDE, SREBF2, H4C14, RUMY4, TTK, ZNF329, DCTN4, ATP5F1B, MAGEB1, ZNF202, ANO10, SLC26A5, PDCD10, PRPF38A, RUNDC3A, VSNL1, TAF7, MBLAC1, HPCAL1, E2F8, ANKRD30A, FAM114A2, POTEM, PCDHA7, PNPO, SIRT5, ZMYM3, TRIM52, BORCS8-MEF2B, KLHL24, ESPL1, PCDHA12, CRIP1, GINS4, KIF14, SOHLH2, ISYNA1, AFF1, ZNF181, SLX1B, DCDC2, HSD17B1, ZP3, CLDND2, C12orf56, SULT1A4, IQGAP3, MRM1, PCDHA10, LRRC36, CHCHD1, CNOT2, TMA7, PSMB10, M1AP, PCDHA4, PCDHA11, BCOR, RFESD, CLNS1A, ODAD1, MAT2A, CDC45, SNRPD2, DYNLRB2, ZNF143, FAM86B2, EXO1, ZNF574, RUMY1, DDX41, WDR5, TAGLN2, NAIF1, HNRNPUL1, ZNF263, SLC25A28, TECR, CFAP58, ANKHD1-EIF4EBP3, B3GNT9, DCAF6, NAP1L1, SERPINI1, SHCBP1, CDC25A, SSC4D, CENPI, MFAP3, SERHL2, PCSK4, TNS2, CENPH, PPP1R14B, RBM14-RBM4, ZNF695, ATP6V1D, CMC2, ANKHD1, DNAAF3, EIF3L, MRGPRG, DKKL1, PAGE4, MYO3A, BOLA2B, ZNF540, RAB26, ESYT2, NEK5, PHAF1, DENND4A, RAD54B, RCOR1, CUX1, CCDC150, CENPN, IGBP1, TMEM74, CELSR3, UNC45A, CENPE, ORC1, FAM86B1, RRM2, H4C15, AMZ2, BRIX1, AMDHD2, ZNF622, SYCP2L, KCTD19, EHD1, RNF4, TDG, PPP2R5D, RPL26L1, HOXC5, ARSG, CCDC51, GUCY1B1, SPATA4, ZNF48, PNRC2, TP53TG3B, KDM2B, ROM1, FSIP1, EIF2S1, RBM15, C1orf94, PTDSS2, HNRNPH1, PRDM10, MPC2, CRCP, SPAG4, C14orf39, PROCA1, KCNIP4, RGL2, P2RX6, EML3, PHPT1, NUDT17, RCOR3, TRAF7, TCF19, PEX11G, STAU2, MAGEA9, CCDC169, PARS2, RNF139, WASHC1, PANK2, GTF2H2C, SMARCC2, NUF2, ETFBKMT, RAVER1, NOL7, TCAF2

Column: 13059_2024_3175_MOESM3_ESM.xlsx-S2c_Intragenic_TSSs-Unnamed_23
Genes (150): ITCH, ASB10, UBAP1L, ZNF286A, ZNF28, AP3D1, TAF1, DHRS4L2, VPS9D1, WNT6, NRXN2, RREB1, ZNF19, PXT1, FMNL2, KLK10, TMEM132B, KNTC1, CACNB3, ITGA2B, ITPKB, TASOR2, ANP32A, PTPRN2, HCN2, KCNJ9, PCOLCE, ZNF608, CSMD1, F12, PLP2, H2BC5, MAK, SYTL3, ESPN, SSC5D, ARPC1A, FKBP8, ZNF746, XCR1, CHD2, SDE2, POM121C, ZSCAN1, CHRNB2, CELF5, ELL, SLC2A1, KRT77, TNFRSF18, SLC16A3, CADM2, FAM120A, ITPR3, MAP2K2, JAM3, NBPF11, ZNF648, RETSAT, LMO4, DHRS4, CRACD, CLHC1, TTC34, ITGB4, FCGR1A, VPS26C, RGPD1, ADAMTS13, MGST2, FBXO46, CACTIN, DNAH2, ANKRD18B, NOS3, MRPS27, C11orf52, PRKCSH, WRNIP1, UNC5CL, ZNF878, ICA1L, TENM4, MAMSTR, KAT6B, DZIP1, ABCA13, GOLGA4, DNAH1, VDAC2, AK5, HOXC6, H2BC18, OLA1, POM121, PLSCR2, MATN4, EPN3, GAL3ST1, TFR2, SPAG16, THTPA, PTPN14, TOMM40, NOL4L, FSD1L, MAP3K12, MAPK8IP3, MIGA1, SULT2B1, RGPD2, PDXK, EPHA6, TSKS, MAP1LC3B2, CDK18, LMNA, CCDC57, CYP4F11, DNAAF3, ARHGAP31, SLC2A9, NAPSA, ARHGEF5, SYNGR1, PRICKLE3, VSIG10L, VPS52, RCN3, HOXC5, C4orf36, BRD4, VIPR2, HOXC4, KIF1A, RNFT2, ZFHX2, SLC27A5, ONECUT3, GFPT2, FER, LTBP4, NDOR1, ZFR2, MYO1F, CNTNAP3B, EFCC1, MYO3B, STARD13, HEYL

Column: 13059_2024_3175_MOESM8_ESM.docx-0-Gene_Name
Genes (8): PAGE4, GAPDH, CTCFL, GAL3ST1, SAGE1, MAGEA8, CTAG2, MAGEB1
